Paper: PMC9461220 (part 1 of 5)
Source: Rummagene, which extracts columns of genes from supplementary tables. Genes are given as human symbols even where the study used another organism, and not in the table's order.

Column: 12967_2022_3612_MOESM4_ESM.xlsx-9_serum_EV_vs_whole_serum-gene_id
Caption: number of differentially expressed long RNA transcripts listed in Table 2 (and Additional file **4**)  Additional file 4: Read counts of differentially expressed long RNA transcripts listed in table 2
Genes (1899): HADHA, URB1, IRS2, PLGRKT, SRGN, RNF121, SIRT6, UBA52, KCNJ5, ARID1B, ARG2, KCNC1, MAGOH, ELOVL3, NOSIP, WDR83, BTF3, SLC35A4, ATP5F1D, NDUFA12, CA5B, GNG5, ELOB, CHD6, PTPN13, TUSC2, DGKE, DNAJB2, TIMM10, ZNF8, SATB2, PPCS, COMMD1, MARVELD1, MAP1B, LAMTOR5, CCT6B, SLC35E2B, TM4SF1, NEIL3, RPL22, PIK3C3, ADPRS, EIF3D, CHAC1, PIERCE1, DAZAP2, SHLD1, SMIM19, RPS29, MPC1, GLRX5, HLA-G, TRAPPC2, EPM2AIP1, TANGO2, ODAD2, RPS28, IDS, NANOS1, DHX58, S100A9, SMIM12, ARL13B, SHARPIN, NECTIN3, NDUFA1, ABCA1, MUL1, LSM10, PSD4, AHNAK2, IFT81, DUOXA2, HECW2, SPSB1, MAP4K1, CDC42BPA, OAZ1, COA4, H2BC12, SLTM, CORO1B, UGGT2, SNU13, RBL2, CST7, HLCS, PRR13, SEZ6L2, EDIL3, RPL32, RNF167, GJB2, MOAP1, CRTC2, STX8, ATP6V1B2, ST3GAL1, GPR183, SDHAF3, WNT16, RPS13, TSPAN10, TINF2, ADAMTS7, FIS1, ECH1, S100A8, AKT2, CAMK2N1, SNCA, SLC14A1, BLOC1S1, C19orf53, LARP6, PACRGL, RGS2, PSMB3, SLC35F2, PEX11B, BRCA1, CAT, EXOG, COTL1, INPP5K, KRT3, EAF2, GPSM3, SNX10, CNPPD1, PIM2, CD40, EPB41L1, ABHD14B, SLC49A4, PRF1, ATAD5, GDI2, TRPM6, ZNF462, PAQR5, LCOR, F2R, RPSA, ARF5, ADA, QPCT, KCNH3, METTL1, UNC119, DNAH11, ZMPSTE24, SNAPIN, ATG13, FCRL6, CSPP1, NEK11, PON2, PITPNM1, MBD2, MYL5, NAAA, STX10, PLEKHA4, COL11A2, MUC3A, PKN2, GOLIM4, RBCK1, AKAP9, TMEM86B, SLC60A2, BATF3, TANC1, RPL39L, SAMD11, TBCK, THEMIS2, PRTN3, RPL19, H1-4, EXOC3, RPL37A, GADD45GIP1, XXYLT1, FAM229A, BCOR, RASGRP2, ZUP1, NOL3, TMSB10, ARHGDIB, COX6A1, APLF, ZBTB7C, HBD, SELENBP1, AHSP, SERP1, TST, COPE, NUBPL, TFAP2C, TOMM7, DNAI4, EIF2D, ZNF524, FOXI2, TMEM134, FBXW7, RPS14, TRIM69, CFAP43, HMOX1, ZNF787, NXT1, CRACR2B, RPS7, MYBL1, CAPNS1, PRDX5, SLC39A10, ENTPD1, VIPAS39, BIN3, SVIL, TMEM140, PCGF1, HIGD2A, CBFA2T2, CFL1, SRRM3, NOVA1, NDUFB7, EMP3, NEDD8, PPP1R18, PSMB4, ORAI2, TSHZ2, PIK3AP1, GRIK2, DMAC1, ALAS2, NRXN2, CD3D, CRTAM, ABHD17A, RPS27A, MYT1, LCMT1, TMEM250, ERAP2, ATG16L2, ETS2, FAM120C, RNF135, SP140L, INKA1, KRT13, ZNF350, LRP2, IL34, NR1H2, PRPS1, RGS4, RHOG, RELL1, CHMP4B, ZNF35, NFE2L3, CD2BP2, LXN, OSTM1, MYO10, SIPA1L2, NME2, LPAR1, TMEM200B, OSTF1, KLHL11, OIT3, RYR1, RGL3, CFAP90, COX4I1, SAT2, FBXO7, BCL7A, CCNQ, GFPT2, NYAP1, KLHL29, LIMD2, CHURC1, CCDC12, OAS2, ZNF672, RPS6, LTBP2, ADPRH, SERF2, TESC, CEND1, DGKZ, RGMA, FRMD5, DRC2, CAPN6, NAPB, FAM184A, BRWD1, TRAF3IP2, ZC3H6, CYTH1, RPS27, RPP25L, CACNA1G, RNF169, MCTS1, CYBRD1, RAMP3, MSRA, CTXND2, EDRF1, SRM, INVS, ADCY9, TMEM38B, DENND2D, URM1, CEBPD, WRN, LGALS9, ZNF70, MORC3, ATF7IP, CLASP2, HMGN4, GPATCH2, SVBP, WDR20, H4C9, TFPI, S100P, GCSAM, PRR15, ATP11A, RPL29, DNASE1L3, RPL27A, ALB, CCDC66, TMEM135, ZNF609, PEX39, MDN1, RGS14, EEFSEC, ALPK1, MIMS2, NPRL3, ZNF292, NFKBIB, UBAP2, SLC35A3, GRK2, SFN, ZHX2, TRAK1, CXCR2, PSMB10, GSDMD, ANTKMT, TOM1, RAMP2, STRN3, SLC41A2, OAS1, CATSPER1, EXOSC5, AOC3, RFLNB, MSRB1, SLC4A7, VASP, TSR3, P2RY13, HINT3, KLF1, LILRA2, OXA1L, EOLA1, ZNF133, PTPN6, CDX2, PPP4C, ADGRA2, ROR2, UROD, DOK2, CD24, SCNN1A, GLIS2, MYG1, HLA-DRB1, RPL8, METTL2B, ANP32B, SCCPDH, ETFRF1, RBX1, DDN, RPL13A, ARFGEF1, EIF4E3, IL33, MLX, MT1F, GYG1, PATL2, PSMG2, FBXL15, WDR90, EPAS1, GBGT1, SUMO3, ATRX, KLK1, SYTL1, B2M, CHCHD5, RCBTB1, APPBP2, C1orf198, H1-10, MATK, ISG20, GCA, B3GALT5, NT5C, DCTN3, GRPEL2, CDK2AP2, TSSK4, NOTCH3, ALKBH5, ARPC4, TNFRSF14, C1orf54, YKT6, RPS25, DRAM2, COMMD7, MARCHF2, TXNDC16, CINP, VPS51, TCEAL4, OCEL1, FBP2, IMP3, EZH1, GZMH, NCF4, SMAP2, NBEAL2, DGKA, LCP1, LPXN, KDM4C, STOM, FES, RSF1, OBI1, BBS7, ZFHX3, PHC2, DEFA4, RNF115, IKBKE, CSDC2, COMMD9, RNF181, FIRRM, VPREB3, MAP3K3, ANGPT2, PDLIM2, LPIN3, ELMOD3, EEF1D, SLC40A1, PRKCD, KRT9, ALAD, EPB41L2, KCNS3, IDUA, AXIN1, OTUD7A, PRPF38B, KCNH5, GGA1, GRIN2D, PLEKHH1, ADISSP, CDK17, ZMAT5, WARS1, SZRD1, ZNF875, TAPT1, PRRC2C, NIPAL1, ADAM17, TYRO3, PKP3, HAX1, EHD1, ITSN2, IFITM1, ZBTB21, CLIC3, RPS21, SLC25A37, SEC14L2, MAP4K2, PIGU, IL2RG, CAP2, PMF1, MSLN, CDC7, CLC, ZNF326, RPL36, CRTC3, RHBDL3, OXNAD1, REXO4, GMFG, SETDB2, CALCOCO1, DENND6B, HBB, EVI5, EIF3F, PICK1, ARMH1, RAPGEF1, ARHGAP15, EIF1, SPRED2, BRD3, IL1RN, RGCC, S100A10, PRMT3, ZNF517, RMDN2, BLVRB, NDUFA11, TRIM21, SP6, VPS13A, FNTA, TADA3, RPA2, GSTK1, CTDSP2, NHERF1, JMJD4, ID4, FUCA1, DOCK7, DHRS12, C1orf162, CCDC82, TRMT2B, DPYSL4, FKRP, SLC4A3, PRXL2A, CERCAM, GK, ZNF175, MICOS13, RPS12, OTUD3, LPAR2, C12orf75, RNF5, SQOR, EMC9, MLXIPL, RPL36AL, RABEP2, CCDC85C, SNAPC2, RPL4, AIP, SSR4, POMGNT2, RAB13, MIEN1, SLPI, RPL23A, CYS1, PPOX, CASP4, AP1S2, TTF1, SCLT1, ZNF688, CCL4L2, PLEKHF1, BAK1, PPP1R14B, SLC30A1, IFI27, ASB13, GNAI2, MTX2, GCH1, UBE2D2, ARPC5, TWF2, ZC2HC1A, MOB3C, MBD4, EMC7, PDGFA, CHCHD7, KATNAL1, UBE2L6, HLF, CREB5, EDF1, IFI27L2, FPR1, MMP24OS, EIF2B1, PTCH1, STX11, MARCKSL1, RNF166, CHST2, UBA7, BTBD19, UBL7, PPM1F, SS18L2, TNXB, PPP1R21, VPS25, GHRL, RPS16, SLC25A39, AP1G2, SAMSN1, NPL, CIAO2B, FBXO15, TAF12, RTKN2, GSK3A, FAM222B, RPL31, PDP2, BOD1L1, AIF1, PIM1, VAMP8, ARHGAP27, DOLK, PXK, APH1B, NDUFAF8, SPP1, HILPDA, TNIP1, POP5, PCLO, CDH3, SPEN, SERPINA1, PLEKHG4, APOBEC3G, FUNDC2, CPA4, VEPH1, DUSP1, BRD9, TAF3, TRAPPC6A, HLA-DPA1, POLR3K, MAF1, CREB3L3, TNFSF12, SLC24A1, AZU1, SECTM1, ARHGAP45, ERMAP, FLOT2, NUFIP1, CHMP3, GNG7, CCDC138, ZFYVE9, PPDPF, SH3YL1, SKAP1, NUMBL, NAV1, RSL1D1, BABAM2, DNM1, LEO1, SARAF, ICAM2, MYO5C, DMAC2, KDELR3, SWI5, BBLN, RNPEP, SIRT2, PSME1, LETMD1, ATP2B1, LMO2, SAMD4A, BDNF, STRADB, ANAPC16, CD37, TCTA, MAN1A2, RPS15, GSDME, PARM1, ZFHX2, RAC2, PPP2R5C, GLMN, SMIM14, GPSM1, NDUFS7, PTPN23, QDPR, TMUB1, SELENOH, ERVMER34-1, ARFGEF3, F10, NPC2, SNRPB, FOXK1, NFKBIE, MC1R, GPX1, EXOC3L1, MAP7, GALNT5, FIP1L1, COL17A1, RPS6KL1, PRSS3, GBP3, C1orf226, PTPN7, PRDM6, STX4, FLOT1, JMY, GAL, DUSP23, KIDINS220, YPEL4, NPHP4, HRH1, GPATCH1, PRKAB2, ITPA, PTRHD1, MXD4, MFAP2, ANXA6, EFCAB13, MTR, ARRB2, SUN1, TFF3, CREB3L2, UBE2D4, ALOX5, RAB1B, PSMB8, METTL23, PLAU, GNLY, ARL11, MASP1, RPL34, BLOC1S4, CIMAP3, HEATR5A, CREB3, TXN2, CASP1, RSAD2, VASH2, CSK, GUCD1, POLM, SIX4, CTDSP1, MAPKAPK2, ARFRP1, CTSH, GRK4, ARHGAP22, PSD3, TTC7A, UXT, PKN1, ARID4A, SNAPC5, BMP1, RPL10A, RIBC1, TNFAIP8, POMC, ABHD8, CCDC30, WDR35, RAPGEFL1, LAT2, SCYL3, SPEF1, PPP3CC, BAG1, APBA2, JDP2, NUCB2, BRCA2, RNPEPL1, SIVA1, ATP13A4, PIN1, PTMA, PARD6B, PITX1, ZNF266, POLR3C, PFDN5, TNFSF10, UFC1, ARC, SMCO4, PAAF1, DNAH14, PRELID1, TMCC2, CTSG, ARPC3, FAM174C, BCL9L, COX6B1, ZRANB1, SMIM10, SUCO, FSTL3, UNC93B1, SACK1F, ZNRF3, MS4A3, RPL5, ANKRD54, EXOC6B, C15orf40, BCL2L12, SYTL2, TNRC6B, HLA-DMA, RTL8C, NKRF, CNPY4, SDC3, F3, C16orf86, ENPP1, FAM89B, CD72, LRCH1, LTC4S, IRF7, RPS5, CTU1, LMBRD2, RAP1GAP, PDE2A, RNF157, CDKN2B, ACTR1B, WDR45, FCGR2A, GHR, MPV17, DOK3, FOXO4, METTL26, PLCB1, ANKRD17, FSD1L, CMTM2, OARD1, WASF3, RET, GSTO2, CYP1A1, SHKBP1, GNG2, PITX2, ESF1, HRK, DHRS4, SERPINH1, ARHGEF18, CHST11, MUC5B, PSAPL1, GPR176, HLA-DPB1, RPS11, MRPL23, S100A11, MICAL3, USP20, RSPO1, UBL3, PSMB9, LMTK2, RPL6, ERBB2, RBM28, NME4, TRAPPC1, ZBED2, CDIN1, BTG1, SKAP2, CBX7, BCL7B, HMGCR, ZNF496, NPC1, CD33, IGBP1, B4GALNT1, OTUD5, NTAN1, LYZ, PEF1, ARPC2, VPS16, SEC11A, AP3M2, TYMP, MRPL55, TBCB, DEFA3, IRAK1, SARM1, USP4, MOB3A, LST1, GCNA, ARL14EPL, GNL3L, SH3PXD2B, STUB1, ERGIC3, KXD1, CLIC1, ZRANB3, LITAF, PIK3CD, PLEKHG1, KIF3A, TIGD3, ZSCAN30, CORO6, MIDEAS, DEF6, RALB, GZMM, REX1BD, CYTIP, NTN4, BCL7C, SPAG7, CARD6, KIAA0040, BORCS6, BMF, HMGN5, PACSIN1, ERFE, MAPKAPK3, ACKR1, MSRB2, DNAJC2, HSPBP1, S100A13, PRKCQ, FER, C6orf141, HFE, RELB, NAPA, APBA3, ALDOA, KCTD12, MED4, ZNF880, FRMPD2, NDUFB5, RBM25, CD1C, ATP5MJ, RPS4X, STAT6, NDUFA3, SMDT1, TPST2, CEBPE, PADI2, FZD7, ETFB, ACTB, FAU, AEBP2, SSR2, TTBK2, COX5B, KRABD4, FAM149A, EEF2, WHR1, OASL, KAT5, RPL28, RPS6KB2, HPGD, S100A14, DGUOK, TENT5B, HK3, SELENOO, POLE4, POLR2G, PRSS12, B3GALT6, TIMM9, POGLUT3, NACA, POLR1H, LAMP3, PIGW, PYM1, ECSCR, ABRACL, COL7A1, GPT2, PELP1, MAP3K15, AKR1C3, TZMP1, KLRF1, ARAP1, TMEM273, TRIP11, RLIM, LDB2, SCN5A, ZC3H13, GPR15, PURG, EEF1B2, LHFPL6, IFI35, LCK, FZD1, EEF1A2, RPL11, TRAF4, HAVCR2, COX17, UROS, ADGRF1, VPS35L, RNF113A, IDH3G, CSNK1G3, GRK6, ELOF1, PVR, IFITM2, MUS81, COX14, CDA, FNDC10, TIMM17B, CHSY3, ARPC1B, BRK1, KAT6B, KCTD18, C1orf115, C11orf21, WDR93, LAMTOR2, PKIA, MORC2, DPM3, TTLL4, ATP5MG, MIA3, RPL10, DLGAP2, PSME2, MEA1, RFTN1, CCDC159, LYPD6, MLST8, TBC1D16, RPS20, HCK, MUC2, C19orf25, SAMM50, HES2, LAMTOR1, OST4, HS1BP3, EIF3A, DLG3, BAZ1A, PTPN3, COA3, IFITM3, MCRIP2, RASGEF1A, PNKD, SCART1, CLEC11A, CXXC1, TRABD, RPL18A, S100B, TJP1, TECPR2, BIN1, INCENP, NIBAN3, MAGEA3, UPP1, SMIM29, TRADD, LACTB, RALY, ERMP1, TCN2, GIGYF2, GPR135, HMCN1, SH2D1A, SLC25A6, LY96, CD53, SIPA1, FJX1, WASHC3, IRF3, RBM3, C12orf57, IFT54, DUS1L, MAD2L2, PTPN22, PAXX, SLC11A1, EFHD2, MNAT1, ARHGAP1, SMARCB1, RPS9, PDK4, LYN, SPIB, USE1, LIF, FGR, SELPLG, MS4A7, NINJ1, LYRM4, PIGBOS1, FGFR4, HS6ST1, SMC3, MECR, ZNF385B, HECW1, RNF168, MELTF, NINJ2, CSTA, LRRC8C, NHSL3, CCND3, DBNL, TMEM171, SEPTIN8, RPAP2, RNF220, SSNA1, TYROBP, FRAS1, RPL3, ILDR2, MAML3, CD8A, KRT38, R3HCC1, SHISA5, MEIS3, TSTD1, DNAL1, VSIG10, CACNA2D1, AP2S1, CD247, CEBPB, GMPR2, VIM, MCRIP1, ARHGAP4, ALOX5AP, HLA-E, UCP2, MED22, PFKFB4, SVIP, ANXA11, RPL41, JAML, PPP2R5E, RPL35A, CAMSAP2, TMEM167B, ADIPOR1, STOML2, GABRD, BEND7, PANX1, PMM1, ZAP70, RPS24, NFIC, GTPBP6, RPL23, WASF2, ALKBH7, FIBP, TMEM201, SYTL4, RPL13, MYO1B, CD79B, SUSD3, VAMP2, CLSPN, PSMF1, NOVA2, TLR10, MYO5B, ZSCAN29, NEBL, TMEM161B, HSD17B11, TLE5, YOD1, DAAM2, TLCD2, MGMT, GNB4, COX8A, GTF3C6, IL12RB1, CHI3L2, TMEM245, ZFAND2B, PGLS, FOXO3, PFN1, LSM6, HSD17B10, TMA7, GFUS, TALDO1, HMGB3, COX19, CCDC7, ARRDC1, NMI, VSTM1, MPEG1, EIF3H, CDK5, TIPE2, VPS28, FGFBP2, CCDC57, PARVA, SLC22A23, CCP110, RASGEF1B, MACC1, KIAA1217, INMT, SLC35E3, CASK, EMILIN2, REC8, SMIM1, DTL, SLC25A13, ST6GALNAC4, MATCAP1, GLT1D1, RPLP2, FXYD5, SASH3, FBXW5, TFE3, ISCU, IRGQ, VAV1, ZFAND2A, MTLN, PKD1L2, P2RX5, RUNX3, DEDD2, TRAPPC2L, RFXANK, SEMA3A, C19orf38, PPP1CA, P4HA3, UBE2L3, MISP, PEA15, GPX4, EPHB6, TBX18, APRT, HLA-DRA, PIK3R4, LSM2, CCNB1IP1, NUDT16L1, ZNF165, HNF4A, SLC17A7, INTS12, PLP2, SIAH2, CCDC160, HSPA4L, CD86, GYPA, SGCB, MYL12A, ATP6V1F, ANKRD33B, DCAF11, RBM33, POLD4, SH3TC1, ADAM22, SCAF4, NMNAT3, MAP3K9, PPM1M, RRAS, ARL2, USP46, RPL7A, GTF3A, METTL9, S100A12, SSU72, EIF3K, EMC2, NXN, CALD1, TMEM141, SREK1, CUTA, RPS15A, CFAP46, MRPS14, NAA60, SLC2A4RG, DRC8, ASCC2, LAMA2, SCD5, GNB2, BLOC1S2, MAPK8IP1, COMMD6, CYP4F3, RAB31, LILRB2, SCX, GTF2IRD1, ANKRD12, MRPS18C, LPAR5, GPLD1, ATP6V0D1, EXOC2, MIIP, IRF1, RENBP, PODXL, WNT9A, PPFIA1, PFKL, RPL24, MAPKAP1, RAB27A, DAD1, CEACAM21, GYPC, TMEM219, KCNJ12, CISD3, AP3B2, EIF6, TRAF2, HPS1, CORO1A, RGS19, BOC, POLR3G, CDC42BPG, HAGH, FOXD1, ZNF691, PHB2, KRCC1, FYN, GPR132, HCLS1, CDC42BPB, CDC42SE1, NCR3, FCMR, FBL, RPLP1, MRPL41, RPS19BP1, CBX2, DDX20, PCTP, MFSD6, NHSL1, DPM2, CNPY3, UBXN1, S100A2, TPT1, COPS9, ABCA4, SMARCAL1, MAPRE2, HMGN2, PPP2R3C, NKG7, CALHM2, ZFP90, CCDC18, TATDN3, MRPL48, SEMA3E, CD320, HRH2, TOMM5, ZC3H12A, SHPRH, SC5D, PHF19, HBM, MYH15, EPB42, NRIP1, ACVR1C, C2orf68, ATG7, CPPED1, GPR160, POP1, GUK1, TSPAN2, HOXB13, ANP32E, KDSR, TMEM203, COX7A2L, EEA1, CHAF1A, OSR1, ZNF747, CTSL, SMIM5, POP7, TTC38, SMC4, GLIPR2, CAPG, MCF2L, UFSP2, LAMTOR4, TAGLN2, FTH1, PHYKPL, TMEM14B, NUDT1, CD300A, CCNDBP1, CPEB4, TMEM165, ALDH9A1, FGD2, NEU3, CEP126, CLMB, KCNN3, KCTD1, TMEM60, MRPS21, UBE2O, MAPK6, WDR13, TRIR, PCSK9, ERP29, WNT6, PPP1R11, OR51B4, SMO, PPM1N, SNRNP25, LANCL2, SOX13, DUS3L, CTDNEP1, ZDHHC18, BDP1, KCNE3, LPP, COMMD5, MAPK4, MFSD2A, CYB5R4, UBE2F, EIF4EBP2, CYP27B1, ASAP2, VPS26C, ABHD4, FITM2, EIF3L, ZNF611, SAMD12, RPL14, CYP26B1, BABAM1, FGFR2, ECSIT, HAUS4, SURF2, RPL27, KAT8, RTCB, TMEM63C, SERPINB1, MICALL2, SLC24A3, CHRNA5, ZNHIT1, SLC31A1, CIB1, SNRPD2, ISLR, CYB561A3, AGAP1, LUC7L3, CRPPA, FKBP8, RRP7A, TMEM256, NHP2, RPL9, TMEM185A, NICOL1, S1PR5, NAGK, ABTB1, RPL30, ARID4B, DGCR6L, LAMB2, SNX17, ROMO1, RPL35, BANF1, SEMA3C, RNASEH2C, SH3BGRL3, TSC22D4, CNN2, LSM7, HSH2D, RPL38, BRI3, CNOT12, HLA-DQB1, ZNF597, ILRUN, KCTD16, ADAM8, VAMP5, CNDP2, NOP10, VPS11, POLR2J, NECAP2, SEPTIN11, R3HDM4, MED28, OSGEP, C10orf143, BEX2, LY75, PNN, ZNF335, NIN, CRIP1, RPLP0, MRPL20, PRIMPOL, RPS19, LAGE3, SYN2, POP4, CAPZB, ELMO1, ATP5F1E, RPS3A, NAA10, MUC6, LYL1, ANKRD13A, STAC3, DNAJC4, PDE6D, SPRY2, NDUFB2, PEX19, ZBTB10, AGBL3, MYL6, KCNAB2, NAA38, P2RY8, SELL, IFT56, CRB2, E2F7, STYXL1, FTL, RASSF1, ABI1, POU2F1, EDEM3, USF2, PPP1R7, RPL15, RGL2, BAZ2B, B4GALT6, RHOC, EGF, MPG, SLC45A3, BST2, SEC61B, TFR2, PPP1R35, IDH2, PDE6G, VMA22, CD52, CEP290, CAPN15, NBEAL1, FGF9, ATRNL1, PPCDC, RNF114, TSPO, TUBA4A, ALDOC, HLA-B, ATG3, ZNF394, CCDC28B, RAB24, IL6ST, KIAA0930, SERAC1, EPN2, KLRB1, APOBEC3A, KLHDC3, FBP1, TAFAZZIN, RPL12, DRG2, ZNF75D, PPFIBP2, TNFRSF19, COX10, RPS18, YJU2B, FXYD6, CD48, ARRB1, ONECUT2, SLC35B4, PRKCH, RAD23A, EXOSC1, SLA2, RNH1, GPR180, IGF2, RPS6KA1, RPS3, CCDC180, THAP4, PDE6B, TMEM87A, CAP1, PILRA, SDHAF1, CCDC69, PTPN4, TMEM258, PIR, IRF5, SNX3, PPP1R1B, CDC25A, ZNF134, ZNRD2, ATRAID, PPM1H, C1QTNF6, PEPD, NEDD4L, MYD88, CXADR, CZIB, CHCHD2, EIF3G, DUSP22, PPP1R14C, NEO1, TMEM120A, RAB5C, CCDC22, MACROH2A2, NCOA4, GON4L, LRG1, NDUFAF3, TSKU, GIMAP2, LRRC25, ZNF532, SEMA6B, ACP6, RPS8, C12orf76, GALM, RPS23, H4C5, KCNQ2, AFDN, NDUFB11, ZNF250, TNFRSF10A, PNP, TRIM72, GZMA, UBXN6, CHCHD10, VRK3, IMPDH1, MSX2, RILP, CHMP2A, NOP53, EEF1A1, SERPINE1, DOCK9, ZDHHC14, IMPA2, POLR1D, TMEM204, RBM41, EBPL, L2HGDH, IFT80, AXL, SPSB2, DRAP1, SEMA4F, TAFA1, FCER1G, CIMAP1B, TSEN15, CEP85L, HIPK2, UBL5, PTPN14, ASB8, RSRC1, MRPL11, RPL39, PMVK, SF3B5, ATP5MC2, SDHAF2, SH3TC2, GDF7, RHOH, ADRA2C, RACK1, PKD1, YPEL3, ATP5MF, PITHD1, RPL18, DMAP1, RPS2, PQBP1, STXBP2, COBL, GMIP, ELAPOR1, IGFBP6, RAP1A, C6orf132, CSF1, CYBA, TMEM160, UBALD2, PAX8, DNAJC18, ZNF581, NPRL2, SEPTIN9, SHB, CPNE7, RPL37, STX5

Column: 12967_2022_3612_MOESM4_ESM.xlsx-9_serum_EV_vs_whole_serum-gene_name
Genes (1895): SNU13, ERFE, PHB2, TMEM60, ARL14EPL, FXYD5, LCP1, SCART1, FIRRM, EPHB6, SNAPC5, GSDMD, CD72, FGFBP2, P2RY13, CCDC57, UCP2, TANGO2, COX4I1, ALAS2, FNDC10, CYS1, YJU2B, LPAR1, KDSR, PSD3, RCBTB1, ADAM17, SLC35E2B, CYB5R4, BMP1, COMMD9, AXIN1, NME2, GMFG, STAC3, TANC1, CLIC1, ERBB2, PNP, LANCL2, PIK3R4, ARPC2, OSGEP, CRTAM, TSEN15, EIF2B1, NOP53, LYPD6, MELTF, UBE2D2, STRN3, ASB13, RIBC1, TRABD, MAP1B, PVR, SPEF1, EIF3H, CD52, TRAPPC1, MYO10, RPS9, THEMIS2, GCH1, C1orf226, TMEM135, IFT81, C10orf143, ARRB1, KCTD16, SAMD4A, SEMA3A, SCNM1, PLEKHA4, STOML2, EEF2, LAMTOR1, MEA1, S100B, IFI35, RPL27, C2orf68, SLC17A7, PMM1, CYP1A1, HINT3, SF3B5, VPS35L, LST1, DMAC2, MISP, CAT, MYL5, RPS6, MSRA, AKT2, BRCA1, MIDEAS, SPSB2, ROMO1, PKD1, POLR3G, GNG7, NBEAL2, INMT, TRAPPC6A, UBE2L3, PRPF38B, SSR4, CYTH1, LYL1, CCDC160, ZNF266, GUK1, POLR1D, LYZ, ARRDC1, GHR, KCNH5, OAS2, TATDN3, HAVCR2, NINJ2, FRMD5, HAGH, RPP25L, GLIS2, UPP1, GLMN, KLHL29, DRG2, ARFGEF3, LMBRD2, SEMA3E, RPL37A, DCTN3, KLK1, LPXN, TLCD2, HLA-G, MICALL2, HRH1, TSTD1, TRADD, UBL5, MYH15, EXOG, GDF7, SLC14A1, NMNAT3, MAN1A2, AHSP, MSRB2, FOXI2, MIA3, LCK, ACKR1, VASP, F10, CCDC66, SNX10, SCAF4, APOBEC3G, EXOC3, ELMO1, MUS81, GNAI2, RGCC, ANTKMT, ZNF688, EIF4E3, POLR3C, TMEM140, RPAP2, ZFAND2A, OSTM1, TMEM256, KIF3A, RPS15A, DRC2, IDH3G, NIPAL1, POMC, PTMA, ALPK1, PITX1, RPL8, IFT56, B2M, FLOT1, MUL1, GNL3L, LCMT1, PRKCQ, TMA7, GRIK2, CAMK2N1, DNAJC2, C1QTNF6, NOP10, SEC61B, ABRACL, SERP1, SMC4, FBXO15, EXOC6B, GTF3C6, LDB2, CBX7, EXOSC1, ASAP2, B4GALT6, ABHD17A, AXL, ALDOA, ITPA, LMO2, PLEKHG1, BAZ2B, ZFYVE9, LYRM4, STAT6, IFITM1, UNC93B1, PIR, CCDC12, METTL26, TMEM200B, P4HA3, HK3, EEF1A2, ZSCAN30, CCDC7, SIPA1, RPS13, PRPS1, UROS, SERPINB1, CEND1, SSU72, SPEN, KRABD4, ANXA11, C6orf141, USP20, RABEP2, TRAK1, VEPH1, SWI5, ZFHX3, HECW1, NPL, COL11A2, RPL39, KCNAB2, CERCAM, GADD45GIP1, ARHGDIB, SGCB, ZNF517, RTKN2, CIMAP1B, TMEM250, VRK3, RGS2, LRRC25, SYN2, BOD1L1, LRCH1, SC5D, PPP1R1B, UBXN6, TFPI, IKBKE, TMEM204, IRF3, PSMB4, PELP1, NAGK, ELMOD3, ASB8, PIGW, SELPLG, GFPT2, SPRED2, MS4A7, PTPN4, IMPA2, MPC1, MAP3K3, PTPN22, RPS18, TTLL4, FBXW5, GJB2, RPA2, EDF1, SNRPD2, USP4, CCNDBP1, WARS1, PAAF1, PNKD, S100A8, LTBP2, C1orf54, PDE2A, GRIN2D, PFKL, KAT8, COX14, TFAP2C, TTBK2, TWF2, PACRGL, RPS5, ALB, GALNT5, CCL4L2, NDUFB7, PRTN3, ARPC3, TMEM160, SH3TC2, RTCB, MIMS2, PPP1CA, EIF3A, KCNS3, SS18L2, SPIB, REXO4, CNOT12, EIF6, DNAJC18, PLEKHF1, FTL, BEND7, TNFRSF10A, ZFAND2B, RSAD2, LIMD2, UROD, ADGRF1, RNF167, RPS6KA1, COL17A1, TSKU, SAMSN1, NAA10, GSDME, PPP1R21, NPRL3, CAMSAP2, KLRB1, CEP290, BMF, CHSY3, PXK, BBS7, COTL1, GBP3, ZDHHC14, MT-ND1, TPT1, S100A12, EIF3F, SELL, AZU1, METTL23, BRI3, PITX2, CYP4F3, AHNAK2, VAV1, COX10, F3, GON4L, BAG1, CORO6, SDHAF1, MORC2, SAMD11, ALKBH5, TMEM165, PPP3CC, MUC3A, RPL23, NCR3, NME4, KRT38, MYL12A, EZH1, DENND6B, IFITM2, MSLN, DEF6, MAML3, CD37, REC8, CD24, TMEM201, SMIM12, IFT80, RPS24, CTSL, GPSM3, KCNJ12, PPP1R18, ADIPOR1, DNAJC4, GK, TMEM245, CCT6B, ZNF691, EXOC2, NCOA4, PIM1, PRR15, RBX1, PHC2, CRTC2, SCCPDH, IFI27L2, ISG20, ATP5F1D, RPS4X, RHOC, ZNF70, SH2D1A, CUTA, TOMM5, KCTD1, MCRIP1, CFAP46, TMCC2, TNFAIP8, DGCR6L, S100A2, STX11, CLEC11A, RGS14, SERPINA1, EXOSC5, ATRX, ETFRF1, GNLY, SELENBP1, HLA-DPB1, ARHGAP15, EDEM3, CCDC28B, STYXL1, CHI3L2, SEC11A, MRPL20, RENBP, CD48, LRG1, FUCA1, MUC2, GYG1, CD86, USF2, FSD1L, FBL, ZBTB7C, H4C9, NR1H2, MEIS3, EIF3K, CD247, IL2RG, LSM2, PPM1M, LAMB2, AIF1, NCF4, ZC3H6, CCDC138, MIIP, WASF2, GPR132, PAXX, IDS, IRAK1, MAF1, RPL31, PKD1L2, PEA15, RPS12, NPC1, PACSIN1, RPL15, KIAA0930, RHOG, TZMP1, DNAH11, MDN1, ARHGAP27, IL1RN, METTL2B, NUBPL, SMIM14, BRWD1, REX1BD, ATP11A, KCNE3, ANP32B, RNASEH2C, PPFIA1, ARF5, POP7, GFUS, ADCY9, FGFR4, ETFB, ISCU, LGALS9, ZHX2, CHCHD5, CHMP3, FAM89B, ACTR1B, MYBL1, PNN, VIM, MOAP1, ZNF250, ARL11, SCN5A, GRK6, ZUP1, VPS51, YPEL4, DEFA4, PTPN7, MYL6, BIN1, ARAP1, GPR180, PSD4, KCNN3, IGF2, RPL7A, TCTA, HSD17B10, GSTO2, GABRD, IRF5, SCNN1A, ILDR2, JDP2, B3GALT5, KDELR3, CDC42BPB, COX19, DRAM2, DNAL1, ARID4B, MAPKAP1, C19orf25, RILP, RAB5C, DOLK, PLAU, AKAP9, UBE2L6, CAPZB, ZNF175, SLC45A3, FITM2, MED28, ADAMTS7, FYN, RAD23A, CORO1B, SLPI, KAT5, AP3M2, ARMH1, CCDC18, ZNF747, AFDN, P2RY8, OXA1L, HLCS, NPHP4, OCEL1, UBA52, CLIC3, ZFP90, SMARCB1, CISD3, LMTK2, FAU, RPL37, PPP1R35, HLA-DPA1, ERP29, NEK11, MARCHF2, CYP26B1, CNDP2, NIN, GLIPR2, CEBPE, HMGCR, CXXC1, SH3YL1, ERMAP, TRIR, DUS3L, HSPBP1, S100A9, ICAM2, CTXND2, NAAA, PSMB8, SRM, TNIP1, TNFSF10, ENPP1, RSF1, STX4, ATAD5, EMC7, FIS1, TMEM14B, C19orf38, CRPPA, TNRC6B, ONECUT2, NAPB, CHCHD2, GPSM1, ZC2HC1A, MED22, JMY, POLR2G, ADA, NOVA2, WASHC3, SLC31A1, FAM174C, STX10, TIMM10, RPL3, ARL13B, FTH1, CDK17, OST4, TRAF3IP2, NRXN2, POP5, DHX58, SEPTIN11, SELENOH, TBCK, C15orf40, RPS6KL1, JAML, PARD6B, HMGN4, RPS23, ELOB, HOXB13, ATF7IP, CDK2AP2, BRD9, PIGBOS1, MOB3C, RGS4, FRAS1, TLE5, GZMH, HEATR5A, PSMB3, B4GALNT1, PIGU, CTDSP1, POLR2J, SUN1, PEX11B, MOB3A, INTS12, ANKRD13A, WNT6, UBALD2, CFL1, CAP2, FOXO4, ZNF880, NEDD4L, RPL39L, INVS, COX6A1, SRRM3, MFAP2, LAT2, FCER1G, KRT9, RNF113A, RFLNB, RNPEP, MXD4, MYO5B, OSTF1, SEZ6L2, SVIL, GLRX5, C12orf76, ABTB1, RBM41, HRH2, PPP4C, IMPDH1, CRACR2B, RASGEF1A, RPS14, RALY, SLC30A1, COA3, HPGD, MTLN, TRIP11, RMDN2, POLM, COMMD5, ASCC2, EOLA1, MARCKSL1, ARHGAP4, SYTL1, HSPA4L, FES, ARPC4, NTN4, DMAC1, FOXD1, NTAN1, SNRNP25, EVI5, CALCOCO1, RAB1B, NOVA1, APLF, PPP1R11, RPS29, SCX, RNF5, CSF1, PRKCD, MYD88, CMTM2, SLC24A3, CREB3L2, RELB, ZC3H12A, CLSPN, LPAR5, SYTL2, ATP5MG, GSK3A, NACA, KCNC1, PDK4, ALOX5, TIGD3, RPS27, PATL2, VPS26C, NHSL3, ELOVL3, BRCA2, POP1, CHMP2A, CNN2, USE1, OSR1, CRTC3, FIP1L1, RPL36AL, BRD3, IRS2, SLC2A4RG, MYO18A, RNF168, TMEM87A, URB1, ATG13, MTR, AOC3, DUSP23, FGF9, CCDC30, NXN, FKBP8, ZSCAN29, MCRIP2, RASGRP2, TOM1, CHCHD7, KCNQ2, ARHGEF18, TRAF4, CHRNA5, SKAP2, GMPR2, TSR3, APH1B, PTPN3, CCND3, ESF1, C1orf162, DOK3, CPPED1, EIF1, RALB, OASL, CALHM2, NHP2, RAB31, SLC39A10, RBCK1, OIT3, ALKBH7, HMGN2, RRP7A, EMP3, RPL23A, GALM, GPR135, PADI2, ATG7, CBFA2T2, ADAM22, IGFBP6, RPS20, SCD5, TALDO1, LRP2, CHST11, SERPINH1, NFKBIB, SLC41A2, PIM2, CSTA, YPEL3, FER, PSMG2, KRCC1, CCP110, PRR13, CIB1, ILRUN, RPL13A, NEIL3, DLG3, OXNAD1, ABI1, SP140L, ELOF1, DUSP22, GPX1, PANX1, SLC4A7, RAB27A, RPLP2, CHST2, MACROH2A2, TMEM258, ZNF326, AP3B2, RBL2, ZNF75D, C1orf115, PRSS12, ZAP70, ATP6V1B2, GYPA, TXNDC16, CPEB4, TJP1, SACK1F, NECAP2, KCNJ5, ACP6, SIX4, MC1R, WASF3, CCDC22, ALOX5AP, PCSK9, RPS28, MAPRE2, ARHGAP22, RPL38, MCF2L, MASP1, IFITM3, EIF3D, TAF12, RSL1D1, FZD1, ZRANB1, DNASE1L3, SUSD3, LPIN3, MFSD2A, GTF3A, CPNE7, ISLR, NDUFA3, HIPK2, COX7A2L, CDIN1, SP6, HCLS1, SZRD1, LY75, SECTM1, BTF3, CEP126, S1PR5, RNF114, MTX2, CSK, TESC, CRIP1, CD53, PITHD1, WHR1, CATSPER1, LACTB, ORAI1, TNFSF12, TYROBP, ABHD4, CALD1, MAP4K1, CEP85L, PIK3AP1, CCDC180, IRF7, NICOL1, SPSB1, RPL41, PSME2, SMCO4, ANXA6, SERAC1, MCTS1, ATP5MC2, STOM, MRPL55, CHAF1A, HLA-DQB1, SELENOO, KCTD18, NKRF, TFR2, LAMP3, RPS25, RPL35A, EXOC3L1, GCSAM, ZNF165, RPS21, TM4SF1, COPE, DNAJB2, CSNK1G3, TMEM38B, GZMM, DAZAP2, ZBTB10, ATG16L2, RPL22, MAGEA3, EDIL3, ADPRS, SNAPIN, SH3TC1, CD3D, CREB3L3, HSD17B11, CLC, DGKA, LXN, C12orf57, CD1C, SUCO, BABAM1, COX8A, TXN2, MMP24OS, GIGYF2, DRAP1, TAFA1, WRN, CHD6, CAPN6, FGR, FIBP, IFT54, CINP, SREK1, NPC2, VAMP8, NHSL1, VSIG10, RAMP2, C19orf53, FBXO7, EFHD2, SAMM50, SCYL3, ANKRD12, FBP1, RPL36, HSH2D, TSC22D4, PRMT3, GRK2, FCMR, ZNF8, LAGE3, TMEM219, FCRL6, FOXO3, ZNF292, ALDH9A1, ARC, TSPAN2, SMARCAL1, TRAF2, SHKBP1, S100P, EMC2, CTU1, DOCK9, H2BC12, CASK, SLC25A39, MFSD6, DNAH14, ZFHX2, NHERF1, ABCA4, GIMAP2, RPS3A, TAF3, ZNF462, MARVELD1, SHARPIN, TMEM161B, CAPN15, NEU3, STX5, RPS19, WDR35, FSTL3, GPATCH1, MLST8, LCOR, FJX1, DGUOK, SAMD12, SMIM29, MAP3K15, SHISA5, PLP2, PAQR5, PDGFA, PKN2, AEBP2, MORC3, NFIC, GCA, CTDNEP1, BABAM2, RBM28, POP4, SQOR, PDE6B, DBNL, BAK1, CCDC82, WDR20, EIF3G, SMIM19, POLR1H, EPB41L2, CIMAP3, BBLN, POGLUT3, RLIM, SPP1, HLA-DMA, BRK1, DNM1, AHRR, TYMP, SVIP, PFKFB4, OTUD7A, RNF115, ZBED2, SDC3, RELL1, FOXK1, ECSIT, ZNF597, PIK3C3, RPS8, ANKRD54, C1orf198, CNPY3, MYO5C, SNX17, ST6GALNAC4, PIN1, RYR1, RACK1, ARPC5, TRMT2B, KIDINS220, FAM184A, NOSIP, CDKN2B, RGL3, ZMPSTE24, CNPPD1, ARPC1B, ITSN2, IGBP1, RPS16, POU2F1, COL7A1, HAX1, MBD4, ABHD8, TAPT1, SLC40A1, NMI, ENTPD1, AGAP1, PKIA, USP46, VAMP5, ZNF335, S100A14, DPM2, PTPN23, NFE2L3, FAM120C, SOX13, MBD2, WDR90, NUDT16L1, ZBTB21, APBA2, PDLIM2, SEPTIN9, CCDC85C, RAPGEFL1, NUCB2, DHRS12, RASSF1, CXCR2, AKR1C3, EAF2, DTL, CACNA2D1, HLA-DRA, GPATCH2, PRKAB2, STUB1, KLHDC3, PHF19, CDC25A, CACNA1G, TRAPPC2, METTL9, PPP1R14B, BCL9L, RAB24, RET, ZNF524, KAT6B, PRDX5, ADISSP, GNG5, RRAS, TMEM171, LSM7, ZNF385B, MRPL11, ZMAT5, NDUFAF3, EDRF1, RPS15, CAP1, GPT2, COX5B, MSRB1, MPEG1, RPL35, COX17, TUBA4A, RPL27A, BTBD19, PPP2R3C, ARFGEF1, SPAG7, CYBRD1, AIP, RPL18A, ANGPT2, SEMA4F, SIVA1, VPS25, DMAP1, MAPK6, PSMF1, RPL10, UBA7, GPR176, HMGB3, MT-ND6, UBXN1, FXYD6, SRGN, SARAF, DEDD2, PSMB9, TMEM273, KLRF1, DPYSL4, NAPA, NYAP1, ST3GAL1, TLR10, H1-10, PPM1F, DEFA3, APRT, UNC119, DCAF11, BDP1, ID4, MAPK4, MSX2, ANKRD33B, MNAT1, CREB5, CXADR, SH3BGRL3, R3HCC1, ZNF496, CTSG, GPR15, PRIMPOL, DPM3, TUSC2, LIF, NECTIN3, FCGR2A, BORCS6, HNF4A, R3HDM4, EEA1, BST2, ALAD, CYTIP, NKG7, OBI1, LETMD1, DUOXA2, IL6ST, TMEM120A, PLEKHG4, PDP2, CDK5, PTPN13, HMCN1, VIPAS39, RAC2, ZNF611, AGBL3, MYO1B, SKAP1, NEDD8, PYM1, GPLD1, FNTA, COMMD1, CZIB, HCK, VPREB3, KRT3, APPBP2, GCNA, DAD1, QDPR, CYB561A3, CORO1A, AP1S2, RBM3, SVBP, SMAP2, FBP2, RPL13, MLX, HLF, KDM4C, GLT1D1, KCTD12, NDUFA1, ELAPOR1, CBX2, CCDC69, EEFSEC, NDUFB2, HBD, ERVMER34-1, SFN, MICAL3, ZC3H13, DGKZ, BEX2, MYT1, SARM1, CA5B, HMGN5, ANAPC16, GMIP, TCEAL4, UBE2F, PMF1, MICOS13, ZNF609, MECR, PPP1R14C, ATP13A4, FLOT2, ODAD2, TCN2, PRELID1, TRIM69, RPLP0, TRIM21, HADHA, CDC42SE1, CDH3, RNF121, SLC35E3, SNCA, AP1G2, RPL24, METTL1, SIRT2, RPSA, SHLD1, PARM1, VASH2, INPP5K, SHPRH, SMIM5, MPV17, EEF1D, SDHAF3, GUCD1, PURG, PCTP, PKP3, GTPBP6, PFN1, HS1BP3, URM1, TRAPPC2L, C11orf21, SYTL4, LTC4S, CDC7, RPS7, SPRY2, IL34, RPL11, PEPD, BCL7C, TMEM63C, KLHL11, LSM6, NUFIP1, ZNF787, ADAM8, ZNHIT1, ACVR1C, TMEM203, MATK, RHBDL3, RGS19, LPP, BCL2L12, PLCB1, MGMT, RNF135, RAP1A, QPCT, PPDPF, GPX4, HLA-E, KRT13, MRPS18C, SMIM1, DOCK7, SEPTIN8, KIAA1217, TECPR2, YKT6, OTUD5, PPFIBP2, MUC5B, XXYLT1, CCDC159, PEF1, LUC7L3, ECSCR, CASP4, SLC35B4, HLA-DRB1, TMUB1, ATP6V0D1, MAP4K2, MPG, MUC6, RNF157, GSTK1, CD8A, NUMBL, SATB2, LAMA2, DNAI4, ZNRF3, UBL7, CHMP4B, PRKCH, PIK3CD, ZDHHC18, SMO, GRPEL2, WDR13, TMEM86B, GAL, RPL34, CCNB1IP1, FGD2, RNF169, TSHZ2, GRK4, MRPL23, UFC1, SLC35F2, SHB, RGL2, RBM25, BDNF, ABHD14B, ERGIC3, RBM33, CFAP43, ZNF672, PICK1, PILRA, RNF166, WDR93, OTUD3, COX6B1, PAX8, TTF1, ZNF133, RPL30, CYP27B1, MS4A3, DUSP1, UFSP2, CDA, SERF2, RPL29, MIEN1, NDUFB11, FKRP, RPL28, PPM1H, SNX3, HBM, MYG1, IMP3, VAMP2, ROR2, GBGT1, MAP3K9, RAP1GAP, CFAP90, IDUA, TMSB10, L2HGDH, PSMB10, LPAR2, PPOX, SIPA1L2, MAPKAPK2, FGFR2, MT1F, TNXB, FPR1, GNB4, DHRS4, FZD7, ZNF350, WNT9A, RPL14, SDHAF2, NUDT1, SLC25A37, PCGF1, RUNX3, TBC1D16, NEBL, MLXIPL, RPL19, OAZ1, WDR83, PITPNM1, BCL7A, ADRA2C, DDN, SUMO3, THAP4, ARID1B, KATNAL1, ATP5MF, PPCDC, CDX2, TMEM167B, GPR160, TIPE2, NBEAL1, CCNQ, RNH1, ZNF581, TOMM7, BCL7B, TAGLN2, OR51B4, SNAPC2, UBL3, RPLP1, TFF3, ARID4A, SMDT1, TRPM6, GOLIM4, COBL, IRF1, SMIM10, SH3PXD2B, PRDM6, KCNH3, HMOX1, F2R, NDUFS7, LYN, NPRL2, VSTM1, STRADB, POLR3K, SLC25A13, MRPL48, RNF220, CHCHD10, TADA3, C12orf75, PLGRKT, PFDN5, AP2S1, CAPG, BLOC1S1, NRIP1, PEX19, CLMB, PMVK, INCENP, TBCB, ZNF875, TSSK4, FAM222B, TIMM17B, TSPAN10, SLC11A1, SLC35A4, GGA1, FRMPD2, RPS27A, ZNF134, PTCH1, CIAO2B, VPS11, SLC25A6, SEC14L2, ATP6V1F, PON2, ATP5F1E, IFI27, VPS13A, LILRB2, SLC22A23, CTDSP2, E2F7, KLF1, PODXL, EPN2, DRC8, ARG2, CST7, CRB2, DAAM2, SEMA6B, ANKRD17, EPM2AIP1, CTSH, SERPINE1, ARRB2, RAPGEF1, RSRC1, ATRNL1, RAB13, CDC42BPG, PIERCE1, COMMD7, LEO1, PRSS3, PKN1, CPA4, ANP32E, YOD1, ZNF394, CASP1, COPS9, CD320, NDUFB5, RHOH, IRGQ, RPS3, LITAF, NT5C, RTL8C, SSNA1, ARFRP1, HILPDA, IL33, SIAH2, RGMA, B3GALT6, HIGD2A, SLA2, RSPO1, TTC7A, CD300A, MED4, EHD1, DGKE, BLOC1S4, NINJ1, RPS2, COA4, CDC42BPA, HAUS4, LHFPL6, CSDC2, EMC9, GTF2IRD1, RPL4, S100A10, DUS1L, GYPC, CLASP2, ETS2, CNPY4, ABCA1, TPST2, MAGOH, RPL9, CHAC1, GHRL, CYBA, TRIM72, KIAA0040, EMILIN2, RFTN1, GNB2, KXD1, ZNF35, NDUFA11, BATF3, NIBAN3, LSM10, ARL2, VMA22, NANOS1, TENT5B, EIF4EBP2, EBPL, RPS19BP1, COMMD6, TNFRSF19, TFE3, UXT, PPP2R5E, PTPN14, H4C5, WNT16, LY96, EPB41L1, MRPS14, PQBP1, SURF2, H1-4, SCLT1, SLC49A4, OARD1, BAZ1A, HECW2, MAP7, TTC38, ATRAID, EIF3L, SAT2, CSPP1, BTG1, C6orf132, RNF181, FBXL15, TMEM134, NAA38, ECH1, TST, CAPNS1, UBAP2, NAA60, SNRPB, GZMA, EPAS1, FAM229A, PSME1, CD79B, CD40, LAMTOR2, EEF1B2, UBE2D4, ACTB, NFKBIE, IL12RB1, TYRO3, GNG2, CEBPB, PRRC2C, MRPL41, MACC1, NAV1, RPL10A, BOC, LILRA2, P2RX5, INKA1, HS6ST1, LAMTOR5, EFCAB13, TNFRSF14, SLC24A1, MRPS21, UGGT2, CARD6, PRXL2A, ADGRA2, LRRC8C, RNPEPL1, ALDOC, CHURC1, HBB, POMGNT2, RPL12, MAD2L2, DLGAP2, PPCS, ADPRH, PPP2R5C, PSAPL1, ZRANB3, LARP6, SLC60A2, ZNRD2, DOK2, VPS28, PDE6D, SASH3, PPP1R7, DENND2D, ORAI2, ATP5MJ, BLOC1S2, CD33, S100A13, TBX18, DDX20, TMEM141, PTPN6, NOTCH3, CD2BP2, ERAP2, C16orf86, EEF1A1, ATG3, BIN3, HPS1, STXBP2, HRK, PARVA, MAPK8IP1, BLVRB, FAM149A, POLD4, ZNF532, CEACAM21, PHYKPL, PEX39, PCLO, ARHGAP1, FUNDC2, RPL18, RASGEF1B, CREB3, APOBEC3A, LAMTOR4, S100A11, RPS11, MATCAP1, UBE2O, BANF1, TMEM185A, CEBPD, VPS16, SLC35A3, SETDB2, HFE, PPM1N, MAPKAPK3, SLC4A3, SLTM, NDUFAF8, TIMM9, HLA-B, PTRHD1, NDUFA12, WDR45, BCOR, ERMP1, PRF1, JMJD4, ATP2B1, SMC3, EIF2D, RPS6KB2, HES2, TSPO, EGF, RPL32, IDH2, NXT1, RAMP3, SEMA3C, FBXW7, RFXANK, EPB42, RPL5, GPR183, STX8, PLEKHH1, GDI2, POLE4, NEO1, SSR2
